Paper: PMC8361260
Source: Rummagene, which extracts columns of genes from supplementary tables. Genes are given as human symbols even where the study used another organism, and not in the table's order.

Column: main.nxml--Genes
Caption: expression and metabolic traits were found for five of the eleven genes (Figure 5, **Table 3**)  Associations between hepatic biopsy gene expression levels and metabolic traits BMI (N = 170), hepatic TAG (N = 170), and HOMA-IR (N = 77) in human liver samples. Significant p Values (< 0.05) are highlighted in boldRAPGEF4ARHGAP24GKCOBLL1INHBECD82TAP1SMIM13DDX3XMYCAPPL2
Genes (11): APPL2 ARHGAP24 CD82 COBLL1 DDX3X GK INHBE MYC RAPGEF4 SMIM13 TAP1
